Paper: PMC7788712
Source: Rummagene, which extracts columns of genes from supplementary tables. Genes are given as human symbols even where the study used another organism, and not in the table's order.

Column: 12906_2020_Article_3178.nxml--Gene_Symbol; 12906_2020_Article_3178.nxml--Target_genes
Caption: targets and involved GO terms and KEGG pathways network was constructed using Cytoscape (v **3**)  The topological parameters of target genes sorted by degreeADORA1OPRM1OPRD1PDE2AOPRK1ADRB1PDE9APDE10APDE8BCHRNA4MAOBCA2CACNA1GSCN5APDE1CSLC6A4CA12PIK3CAMAOAATM
Genes (20): ADORA1, ADRB1, ATM, CA12, CA2, CACNA1G, CHRNA4, MAOA, MAOB, OPRD1, OPRK1, OPRM1, PDE10A, PDE1C, PDE2A, PDE8B, PDE9A, PIK3CA, SCN5A, SLC6A4

Column: 12906_2020_3178_MOESM1_ESM.xlsx-SwissTargetPrediction-Unnamed_1
Caption: Putative targets of Rhy were predicted using PharmMapper [**1**]  Additional file 1. Detail information of the putative targets of Rhy and validated therapeutic targets on epilepsy
Genes (97): ABL1, ABL2, ACKR3, ADAM17, ADK, ADORA1, ADRB1, ADRB2, ALK, ATAD2, ATM, AURKA, AXL, BDKRB2, BRPF1, CACNA1G, CDC25C, CDK1, CFD, CHEK1, CSF1R, CXCR3, CXCR4, DPP7, DPP8, DPP9, EGFR, ERG, FAP, FGFR1, FGFR3, FLT1, FYN, GPR142, GPR39, GSK3B, HCN1, HCN4, HCRTR2, HIF1A, HRH2, HRH3, HTR5A, HTR7, IKBKB, ITK, JAK1, JAK2, KCNJ1, KIF11, KIT, MAOA, MET, MMP13, MMP9, MTNR1B, MTOR, NOS1, NOS2, OPRD1, OPRK1, OPRL1, OPRM1, PARP1, PARP2, PDE10A, PDE1C, PDE2A, PDE8B, PDE9A, PDGFRB, PHKG2, PIK3CA, PIM1, PIM2, PIM3, PLD1, PLD2, POLR1A, PRCP, PREP, PRKCB, PRKCQ, PRSS1, PTK2, PTK2B, RET, SCN5A, SLC6A4, SLC6A5, SSTR5, SYK, TERT, TGFBR1, TOP2A, TRHR, UTS2R

Column: 12906_2020_3178_MOESM1_ESM.xlsx-PharmMapper-Gene_Name
Caption: Putative targets of Rhy were predicted using PharmMapper [**1**]  Additional file 1. Detail information of the putative targets of Rhy and validated therapeutic targets on epilepsy
Genes (32): AKR1B1, ANXA5, AR, AURKA, BCAT2, BCHE, CA12, CA2, CDK2, CDK5R1, CFD, CHEK1, CMA1, CTSB, CTSD, CYP19A1, F2, HSD17B11, MAOB, MAPK1, MAPK14, METAP2, NR1H2, PDPK1, PIM1, PLG, PNP, PPIA, SHBG, SRC, TREM1, TTR

Column: 12906_2020_3178_MOESM1_ESM.xlsx-DrugBank-Gene_Name
Caption: Putative targets of Rhy were predicted using PharmMapper [**1**]  Additional file 1. Detail information of the putative targets of Rhy and validated therapeutic targets on epilepsy
Genes (176): AANAT, ABAT, ACADSB, ACAT1, ADORA1, ADORA2A, ADORA2B, ADORA3, ADRA1A, ADRA2A, ADRA2B, ADRA2C, ADRB1, ALDH5A1, ATM, CA1, CA10, CA11, CA12, CA13, CA14, CA2, CA3, CA4, CA5A, CA5B, CA6, CA7, CA8, CA9, CACNA1B, CACNA1E, CACNA1G, CACNA1H, CACNA1I, CAT, CHRM1, CHRM2, CHRM3, CHRM4, CHRM5, CHRNA4, CHRNA7, CNR1, CNR2, CYP17A1, CYP1A2, CYP1B1, CYP2D6, CYP3A5, CYP3A7, DRD1, DRD2, DRD5, GABBR1, GABRA1, GABRA2, GABRA3, GABRA4, GABRA5, GABRA6, GABRB1, GABRB2, GABRB3, GABRD, GABRE, GABRG1, GABRG2, GABRG3, GABRP, GABRQ, GABRR1, GABRR2, GABRR3, GLRA1, GLRA3, GLRB, GPR12, GPR18, GPR55, GPX1, GRIA2, GRIK2, GRIN1, GRIN2A, GRIN2B, GRIN2C, GRIN2D, GRIN3A, GRIN3B, GRM5, GSR, HDAC2, HDAC9, HMGCR, HRH1, HTR1A, HTR2A, HTR2C, HTR3A, IDO1, ITPR1, ITPR2, ITPR3, KCNQ2, KCNQ3, KCNQ4, LDHA, LDHB, MAOA, MAOB, NAAA, NQO1, NR1I2, OGDH, OPRD1, OPRK1, OPRM1, PDE10A, PDE11A, PDE1A, PDE1B, PDE1C, PDE2A, PDE3A, PDE3B, PDE4B, PDE4C, PDE4D, PDE5A, PDE6A, PDE6B, PDE6C, PDE7A, PDE7B, PDE8A, PDE8B, PDE9A, PIK3CA, PIK3CB, PIK3CD, PPARA, PPARD, PPARG, PRKDC, PTGS1, PTGS2, RYR1, SCN10A, SCN11A, SCN1A, SCN1B, SCN2A, SCN2B, SCN3A, SCN3B, SCN4A, SCN4B, SCN5A, SCN7A, SCN8A, SCN9A, SLC6A1, SLC6A2, SLC6A4, SOD1, SV2A, TACR1, TRPA1, TRPM8, TRPV1, TRPV2, TRPV3, TRPV4, TSPO, VDAC1
